Source: Rummagene, which extracts columns of genes from supplementary tables. Genes are given as human symbols even where the study used another organism, and not in the table's order.

Genes (6): JUN IRF1 ANXA5 AR TWF1 STAT1
Column: ol-17-06-5377.nxml--Gene_symbol
Caption: combination genes (41 genes), obtaining six genes with a P<0.1 as a cut-off threshold (**Table IV**)  Genes determined to be significant based on univariate Cox regression of the combined 41-gene signatureANXA5TWF1ARJUNSTAT1IRF1

Paper: PMC6507505
